Source: Rummagene, which extracts columns of genes from supplementary tables. Genes are given as human symbols even where the study used another organism, and not in the table's order.

Genes (2160): AARS1, ABAT, ABCC5, ABCC8, ABCD1, ABCD3, ABCG4, ABHD12, ABHD15, ABHD2, ABHD3, ABITRAM, ABL1, ABLIM2, ACACB, ACAD10, ACAT2, ACBD7, ACCS, ACLY, ACOT11, ACOT13, ACOT7, ACOT9, ACSL1, ACTL8, ACTN1, ACTN3, ACYP1, ACYP2, ADAM15, ADAM8, ADAMTS13, ADAMTS17, ADAMTS19, ADAMTS3, ADAMTS4, ADAMTSL2, ADAP2, ADCY3, ADCY7, ADCYAP1R1, ADD2, ADD3, ADGRA3, ADGRB1, ADGRB3, ADI1, ADM2, ADORA1, ADRA1D, AEBP1, AFF2, AGAP3, AGER, AGFG2, AGPAT2, AGT, AGTRAP, AIDA, AIF1L, AKNAD1, AKR1C1, AKR1C3, AKR1E2, ALCAM, ALDH1A1, ALDH1A3, ALDH1L2, ALDH5A1, ALDH6A1, ALDH7A1, ALDOC, ALG2, ALKBH7, AMOTL1, AMT, AMY1C, ANAPC16, ANG, ANGPTL4, ANK1, ANKAR, ANKDD1A, ANKHD1, ANKRD34A, ANKRD42, ANKRD7, ANKS6, ANLN, ANP32E, ANXA11, AP1M2, AP1S1, APAF1, APBA1, APBA2, APLP1, APOL6, AQR, AR, ARAF, ARAP3, ARB2A, ARFGEF3, ARG2, ARGLU1, ARHGAP11A, ARHGAP11B, ARHGAP19, ARHGAP31, ARHGAP33, ARHGAP4, ARHGDIB, ARHGEF2, ARHGEF25, ARHGEF26, ARHGEF28, ARHGEF37, ARHGEF39, ARHGEF40, ARHGEF6, ARID3A, ARL6, ARL6IP1, ARL6IP6, ARLN, ARMC12, ARMH3, ARPC1B, ARSG, ARSI, ARSL, ART5, ARVCF, ASAP2, ASB1, ASCL1, ASF1B, ASGR1, ASIC1, ASL, ASNS, ASPHD1, ASPHD2, ASPM, ASRGL1, ASS1, ATAD2, ATAD5, ATF6B, ATL3, ATOH7, ATOH8, ATOSA, ATP1B2, ATP1B3, ATP2A3, ATP2B3, ATP7A, ATP8A1, ATXN3, AUNIP, AURKA, AURKB, B3GALT6, B4GALNT1, BAD, BARD1, BCAS3, BCAS4, BCAT1, BCHE, BCKDHB, BCL2, BCL2L12, BCLAF1, BDH1, BDH2, BDKRB2, BEGAIN, BEND4, BIRC5, BKGD, BLM, BLTP1, BMAL2, BMF, BMP3, BORA, BORCS7, BRCA1, BRCA2, BRI3BP, BRICD5, BRIP1, BSCL2, BTBD7, BTG1, BUB1, BUB1B, C10orf95, C11orf58, C11orf71, C12orf75, C14orf132, C14orf180, C15orf62, C16orf86, C18orf54, C19orf38, C19orf81, C1QL1, C1QL4, C1QTNF5, C1QTNF6, C1R, C1orf21, C1orf53, C21orf58, C22orf31, C2CD3, C2orf68, C5orf34, C5orf63, C9orf40, C9orf43, CABYR, CACFD1, CACHD1, CACNA1B, CACNA2D1, CACNA2D2, CACNB3, CACNG4, CADPS, CALCOCO1, CALM3, CALML4, CAMK2N2, CAND2, CAP2, CAPN5, CAPN9, CAPS, CARD10, CARF, CARS1, CASD1, CASP4, CASP8, CAV1, CAV2, CAVIN1, CBR3, CBX4, CBX5, CCDC102A, CCDC134, CCDC136, CCDC149, CCDC154, CCDC157, CCDC159, CCDC18, CCDC34, CCDC40, CCDC74B, CCDC80, CCDC88B, CCDC88C, CCDC9B, CCL27, CCNA2, CCNB1, CCNB2, CCND3, CCNE2, CCNF, CCNG2, CCNYL1, CCT6B, CD14, CD248, CD300LB, CD59, CD9, CDC14B, CDC20, CDC23, CDC25A, CDC25C, CDC42, CDC45, CDC6, CDC7, CDCA2, CDCA3, CDCA4, CDCA5, CDCA7, CDCA7L, CDCA8, CDK1, CDK2, CDKN1C, CDKN2D, CDKN3, CDNF, CDR2, CDT1, CEBPA, CENPA, CENPE, CENPF, CENPH, CENPI, CENPK, CENPL, CENPM, CENPN, CENPO, CENPP, CENPQ, CENPU, CENPW, CEP104, CEP112, CEP128, CEP135, CEP152, CEP170B, CEP19, CEP43, CEP55, CEP70, CEP72, CEP85, CEP89, CERK, CERS4, CFAP410, CFAP61, CFAP68, CFD, CGN, CHAC2, CHAF1A, CHAF1B, CHAT, CHD6, CHEK1, CHEK2, CHGA, CHGB, CHIC1, CHMP1B, CHRFAM7A, CHRM1, CHRM2, CHRM3, CHRNA3, CHRNA5, CHRNA7, CHRNB4, CHST11, CHST15, CHST2, CHST3, CHTF18, CHURC1, CIB1, CIB2, CILP2, CIMAP1D, CIT, CITED1, CITED2, CKAP2, CKAP2L, CKAP5, CKB, CKMT1A, CKS1B, CKS2, CLEC16A, CLIC1, CLIC4, CLIC5, CLIP4, CLMN, CLSPN, CLSTN3, CLTB, CLTC, CLTRN, CLU, CLVS2, CMC2, CMTM1, CMTM4, CNIH3, CNKSR3, CNN2, CNTRL, COL11A2, COL27A1, COL6A6, COL9A3, COLEC11, COLEC12, COLGALT1, COLQ, COMMD6, COMP, COMTD1, COPS7B, COPZ2, COQ10B, COQ2, CORO1A, CORO2A, CORO6, COX8C, CRABP1, CRABP2, CRACR2B, CREBBP, CREBRF, CREG1, CRELD1, CROCC, CRTC1, CRYAB, CRYGC, CRYL1, CRYM, CSAD, CSDC2, CSE1L, CSPG5, CSRNP1, CSRP2, CTNNA2, CTNNAL1, CTSO, CTTNBP2NL, CUL3, CUL7, CUX1, CXCL1, CXCL12, CXCR4, CXXC4, CYB561, CYB561A3, CYCS, CYFIP2, CYP20A1, CYP2J2, CYP3A5, CYP3A7, CYRIA, CYSTM1, DAAM2, DACT3, DAGLA, DAND5, DAPK1, DBF4, DBH, DBNDD2, DCAF15, DCK, DCLK1, DCLRE1B, DCTPP1, DDB2, DDIAS, DDN, DDO, DDR1, DDX46, DEF6, DEK, DELE1, DENND2B, DEPDC1, DEPDC1B, DGKA, DGKG, DGLUCY, DHCR24, DHFR, DHFR2, DHRS11, DHRS12, DHRS4, DHRS4L2, DIAPH1, DIAPH3, DIO2, DIP2A, DIPK1A, DLC1, DLG2, DLGAP5, DLK1, DLK2, DLL1, DLX5, DLX6, DMAC1, DMAC2L, DMRTA1, DNA2, DNAAF19, DNAAF4, DNAH10, DNAH11, DNAJC12, DNAJC21, DNAJC22, DNAJC30, DNAJC4, DNAJC9, DNAL1, DNMT1, DNMT3B, DNPH1, DOC2B, DOCK10, DOCK11, DOCK5, DOCK9, DOK3, DOK4, DOK6, DOK7, DONSON, DPCD, DPF1, DPF3, DPY19L3, DPYSL5, DRC10, DRD4, DRD5, DSCC1, DSN1, DTD2, DTL, DTWD2, DTYMK, DUSP10, DUSP2, DUSP4, DUSP5, DUSP6, DUSP9, DYNC1I1, DYNC2I2, E2F1, E2F2, E2F7, E2F8, EAF2, EBF1, ECHDC2, ECHDC3, ECM1, ECPAS, ECT2, EDA2R, EDN2, EFCAB10, EFCAB11, EFCAB14, EGFL7, EGLN3, EGR1, EHBP1L1, EHD3, EHD4, EIF2AK3, EIF4A2, EIF4B, EIF4E3, ELF4, ELK3, ELK4, ELOVL1, EMC10, EML3, EMP3, ENDOG, ENDOV, ENKD1, ENO2, ENPP1, ENTPD8, EPB41L1, EPB41L2, EPB41L4A, EPHA4, EPHB2, EPHB3, EPHX2, EPOR, EPS8L1, ERBB3, ERCC6L, ERI2, ERO1A, ESCO2, ESPL1, ETNK2, ETS2, ETV1, ETV2, EVC, EXD3, EXO1, EXOC7, EXOSC8, EXTL1, EYA4, EZH2, FAAP24, FADS2, FAM107B, FAM110D, FAM111B, FAM114A1, FAM117A, FAM131B, FAM13B, FAM184A, FAM209A, FAM209B, FAM217B, FAM222A, FAM229B, FAM234A, FAM53A, FAM78B, FANCC, FANCD2, FANCG, FANCI, FANCM, FARP1, FAT4, FAXDC2, FBLN1, FBLN7, FBRSL1, FBXL17, FBXL20, FBXO10, FBXO15, FBXO22, FBXO43, FBXO5, FCGBP, FCRLB, FECH, FEM1A, FEN1, FERMT2, FEZ1, FGF7, FGFR2, FGFRL1, FGGY, FHIT, FHOD1, FIGN, FIGNL1, FIGNL2, FILIP1L, FIRRM, FKBP1B, FKBP4, FLI1, FLOT1, FLRT1, FLRT3, FLYWCH1, FMN2, FMNL3, FNDC3B, FOLR1, FOS, FOSL1, FOSL2, FOXD2, FOXD3, FOXD4, FOXH1, FOXM1, FOXN2, FOXRED1, FRMD5, FRMPD1, FRY, FST, FUNDC2, FYCO1, FYRD1, FZD4, G2E3, GABPB1, GABPB2, GADD45G, GALC, GAP43, GAPVD1, GAREM2, GARIN5A, GARNL3, GAS2L3, GATA2, GATM, GBX2, GCAT, GCG, GCGR, GCH1, GCHFR, GDE1, GDF15, GEN1, GFOD1, GFPT1, GFPT2, GFRA1, GGCT, GGH, GGT5, GINS1, GINS2, GINS3, GINS4, GJD3, GK, GK3, GLB1L, GLCCI1, GLI1, GLIS1, GLS2, GLT8D2, GLYATL1, GMNN, GMPPB, GMPR, GNAO1, GNAS, GNB3, GNG2, GNG7, GNL1, GNPTG, GOLGA8A, GOLGB1, GPCPD1, GPNMB, GPR137C, GPR155, GPR160, GPR19, GPR20, GPRC5C, GPRIN1, GPSM1, GPX3, GRAMD1C, GRB10, GREB1, GSN, GSTCD, GTF2IRD2, GTSE1, GUCY1A1, GXYLT1, H1-0, H1-10, H1-2, H1-3, H1-4, H1-5, H2AC1, H2AC11, H2AC12, H2AC13, H2AC14, H2AC16, H2AC17, H2AC20, H2AC25, H2AC6, H2AZ1, H2AZ2, H2BC11, H2BC18, H2BC21, H2BC26, H2BC3, H2BW1, H3C10, H3C13, H3C15, H3C2, H3C4, H3C7, H3C8, H4C1, H4C11, H4C12, H4C13, H4C15, H4C2, H4C3, H4C4, H4C6, H4C8, H4C9, HAND1, HAPLN3, HAS3, HASPIN, HAT1, HAUS2, HAUS5, HAUS7, HAUS8, HBEGF, HBP1, HBQ1, HDAC8, HDAC9, HEG1, HELLS, HERC1, HERC2, HERC5, HES4, HEXD, HEY1, HEYL, HGSNAT, HIP1R, HIRIP3, HJURP, HLA-DPB1, HMBOX1, HMCES, HMCN1, HMGB2, HMGB3, HMGN5, HMMR, HMOX1, HOGA1, HOMER2, HOPX, HOXD13, HROB, HS1BP3, HS6ST2, HSD11B2, HSD17B7, HSP90AA1, HSPA14, HSPA2, HSPA4L, HSPA5, HSPG2, HTRA1, HYCC1, ICA1, ICAM2, ICAM4, ICMT, ID1, ID2, ID3, IDNK, IDS, IDUA, IER3, IER5, IFI27, IFI27L2, IFI44, IFI6, IFIH1, IFT56, IGBP1, IGDCC3, IGFBP5, IGLON5, IKZF1, IL17D, IL17RD, IL1RAP, IL27RA, IL4R, IL7, IMPA2, IMPDH1, INCENP, INF2, ING1, ING2, ING4, INPP5A, INPP5F, INSL3, INSM1, IQCC, IQCE, IQCN, IQGAP1, IQGAP3, IQSEC2, IRF3, IRF6, IRX3, IRX5, ISLR, ISLR2, ISYNA1, ITGA11, ITGA5, ITGA9, ITGAE, ITGB1BP2, ITGB3BP, ITGB4, ITIH4, ITM2B, ITPK1, ITPKA, ITPRIPL1, ITPRIPL2, IVD, IVNS1ABP, JADE2, JAK3, JAKMIP1, JAKMIP3, JCAD, JDP2, JMJD4, JMJD6, JPH4, JPT1, JUN, KCNC1, KCNC3, KCNG1, KCNMA1, KCNMB4, KCTD12, KCTD16, KCTD9, KDELR3, KDM5A, KIF11, KIF14, KIF15, KIF17, KIF18A, KIF20A, KIF20B, KIF22, KIF23, KIF24, KIF2A, KIF2C, KIF4A, KIF5C, KIFC1, KIFC3, KIR3DL1, KITLG, KIZ, KLHDC1, KLHL13, KLHL24, KLHL31, KLHL35, KLHL5, KLRC1, KLRC4, KMT5A, KNL1, KNSTRN, KNTC1, KPNA2, KRABD5, KRT32, KRTAP10-1, L1CAM, LAG3, LAMA1, LAMP2, LAMP3, LANCL1, LASP1, LATS1, LATS2, LBH, LBR, LBX2, LCAT, LCN15, LCTL, LDAF1, LDB3, LDHA, LDHC, LDLR, LDLRAD4, LDOC1, LEAP2, LETMD1, LGALS1, LGR4, LHPP, LHX8, LIG1, LIMS2, LINGO1, LINGO2, LINGO4, LMCD1, LMF1, LMF2, LMNA, LMNB1, LMNTD2, LMO7, LNPK, LONRF1, LOXL1, LPAR1, LPCAT3, LRATD1, LRATD2, LRCH2, LRR1, LRRC46, LRRC49, LRRC56, LRRC73, LRRC75A, LRRC8C, LRRC8E, LRRD1, LRRN2, LRRN3, LSAMP, LSM11, LSM3, LSMEM1, LTBP1, LTBP4, LUM, LURAP1L, LYPD5, LYPD6, LYPLAL1, LYRM9, MACROD2, MAD2L1, MAD2L2, MAFB, MAFF, MAGEC2, MAGI2, MAML3, MAN1C1, MANSC1, MAOB, MAP1A, MAP1B, MAP3K1, MAP3K14, MAP3K6, MAP6, MAPK1, MAPK11, MAPK3, MAPK9, MAPRE3, MARCHF11, MARCHF3, MARK4, MAST4, MASTL, MATN2, MAVS, MB21D2, MBTD1, MCHR1, MCM10, MCM2, MCM3, MCM4, MCM5, MCM6, MCM7, MCM8, MCMBP, MCPH1, MCTP1, MCU, MCUB, MDC1, MDFI, MDFIC, ME1, MED12, MEGF8, MEIS3, MELK, MERTK, METTL25, MFAP4, MFSD2A, MFSD6, MFSD8, MGAT4A, MGME1, MIA3, MICA, MICAL3, MICALL2, MICB, MICOS10-NBL1, MIER1, MINDY1, MIS18A, MIS18BP1, MKI67, MMAA, MMP15, MMP23B, MMS22L, MND1, MOB3C, MON2, MOXD1, MPI, MPP1, MPP2, MPRIP, MRAP2, MRC2, MRM1, MROH1, MROH7, MROH8, MRTFB, MSC, MSH2, MSH5, MSH6, MST1, MT-ATP6, MT-ATP8, MT-CO1, MT-CO3, MT-CYB, MT-ND2, MT-ND4, MT-ND5, MT-ND6, MT1G, MT1X, MTARC1, MTBP, MTFP1, MTFR2, MTHFD1L, MTHFD2, MTHFS, MTMR11, MTSS1, MTURN, MTUS2, MUC20, MVB12B, MVK, MVP, MXD1, MXD3, MXD4, MYADM, MYB, MYBL1, MYBL2, MYBPC3, MYCBP, MYCL, MYH10, MYH3, MYL5, MYLIP, MYLK, MYLK3, MYO15B, MYO16, MYO19, MYO1F, MYZAP, N4BP2, NAA50, NAB2, NACAD, NACC2, NAGA, NALCN, NAP1L4, NASP, NAT2, NAV1, NAV2, NBR1, NCAPD2, NCAPD3, NCAPG, NCAPG2, NCAPH, NCAPH2, NDC1, NDC80, NDE1, NDOR1, NDRG1, NDUFC2, NECTIN1, NECTIN2, NEIL3, NEK1, NEK2, NELL1, NEMP1, NES, NET1, NEURL1, NFATC4, NFKBIB, NFKBID, NHLH2, NHS, NIBAN1, NIBAN2, NID1, NIPSNAP3B, NKD2, NKX3-1, NLGN4X, NLGN4Y, NMB, NMNAT1, NMRAL1, NMU, NOTCH3, NOXA1, NPAS2, NPEPL1, NPLOC4, NQO2, NR0B2, NR3C1, NRARP, NRBP2, NRF1, NRG1, NRGN, NRIP3, NRM, NRP2, NRXN2, NSD2, NT5DC1, NT5E, NTAN1, NTMT1, NTN1, NTN4, NTNG2, NTRK1, NUDT1, NUDT7, NUF2, NUFIP2, NUMA1, NUP107, NUP155, NUP210, NUP50, NUP62CL, NUSAP1, NXN, OAS3, OCA2, ODAD3, ODAM, ODF2, OGDHL, OGFRL1, OGT, OIP5, OLA1, OLFM2, OPA3, OR5K3, ORC1, ORC6, OSBPL10, OSMR, OTULINL, P2RY1, P4HA2, PABPC5, PACS2, PACSIN1, PACSIN2, PACSIN3, PAFAH1B1, PAG1, PAIP2B, PAK1, PALM3, PALMD, PAQR4, PAQR5, PARM1, PARP9, PARPBP, PARVA, PASK, PAX1, PAX6, PAX8, PBK, PBX3, PBX4, PC, PCDH17, PCDH8, PCDH9, PCDHA4, PCDHAC2, PCDHB10, PCDHB11, PCDHB12, PCDHB14, PCDHB16, PCDHB2, PCDHB4, PCDHB8, PCDHB9, PCK2, PCLAF, PCMT1, PCNA, PCNX2, PCNX4, PCOLCE2, PCP4, PCSK7, PDCD4, PDCD6IP, PDE2A, PDE4A, PDE7A, PDE9A, PDIA5, PDK2, PDK3, PDLIM2, PDLIM5, PDS5A, PEG3, PEX11G, PFDN4, PFKFB2, PFN2, PGAM2, PGAM5, PGAP3, PGF, PGM2, PGM5, PHF19, PHGDH, PHKA1, PHKG1, PHTF1, PICK1, PIERCE1, PIF1, PIGL, PIGZ, PIH1D2, PIMREG, PIR, PITPNM1, PKDCC, PKIB, PKMYT1, PKN3, PLA2G12A, PLA2G1B, PLA2G3, PLA2G6, PLAC8L1, PLAUR, PLCD3, PLCD4, PLCL1, PLCXD1, PLD1, PLEKHA2, PLEKHA4, PLEKHA6, PLEKHB1, PLEKHG2, PLEKHG5, PLEKHO2, PLIN4, PLIN5, PLK1, PLK3, PLK4, PLOD1, PLP2, PLPP2, PLPP6, PLXNA4, PML, PMM1, PMPCB, PNMT, PNPLA7, PNRC1, POC1A, POGLUT3, POLA2, POLD1, POLD3, POLE, POLE2, POLQ, POU4F1, POU6F2, PPARGC1A, PPEF1, PPFIA4, PPFIBP2, PPIL6, PPM1E, PPM1F, PPM1H, PPP1R13L, PPP1R18, PPP1R3B, PPP1R3E, PPP1R9A, PPP2R1B, PRADC1, PRAME, PRAMEF5, PRC1, PRDM12, PRDM5, PRDX1, PRIM1, PRIM2, PRIMA1, PRKACB, PRKAR1B, PRKCA, PRKCD, PRLH, PRMT2, PRMT6, PRNP, PROC, PROCR, PROSER2, PROSER3, PROX1, PRPS1L1, PRR11, PRR13, PRR3, PRSS12, PRSS2, PRSS3, PSAT1, PSCA, PSMC3IP, PSMD11, PSMD2, PSRC1, PTGDS, PTGER4, PTGR1, PTK2, PTK2B, PTN, PTPN18, PTPRD, PTPRK, PTPRU, PTTG1, PTTG2, PUSL1, PXMP2, PYGO1, PYROXD2, QTGAL, R3HDM2, RAB11FIP5, RAB15, RAB26, RAB27A, RAB27B, RAB30, RAB3IL1, RAB42, RABEP2, RABGAP1L, RAC2, RACGAP1, RAD18, RAD51, RAD51AP1, RAD51B, RAD54B, RAD54L, RAD9A, RALGAPA1, RANBP1, RANGAP1, RAP2B, RAPGEF2, RAPGEF4, RAPGEF6, RARG, RASAL3, RASD2, RASGRP2, RASIP1, RASL10B, RASL11B, RASSF2, RASSF7, RBL1, RBM24, RBM47, RCCD1, RCN3, RDM1, RDX, RECQL, RECQL4, RECQL5, REEP4, RELL1, RELL2, RELT, RET, RETREG1, RFC2, RFC3, RFC4, RFC5, RFFL, RFLNB, RFWD3, RFX2, RFX5, RGCC, RGP1, RGS19, RHBDF1, RHBDL3, RHCE, RHEBL1, RHOB, RHOF, RIC1, RIGI, RIMBP3, RIMS2, RIN1, RIN3, RMDN2, RMI2, RNASEH2A, RNASET2, RND2, RNF157, RNF175, RNF213, ROBO1, ROR1, RORC, RPA3, RPAP2, RPL15, RPL22, RPL28, RPL37, RPL37A, RPRD1A, RPS14, RPS20, RPS23, RPS26, RPS29, RPS6KA1, RPS6KA5, RPS6KL1, RRAGB, RRAS, RRM1, RRM2, RSAD2, RSKR, RSL1D1, RSPH1, RTKN2, RTN3, RTN4R, RTN4RL1, RTTN, RUMY1, RUMY4, RUSC1, RXRA, S100A10, S100A11, S100A3, S100A4, S100PBP, S1PR2, S1PR3, SACK1D, SAE1, SAMD11, SAMD9L, SAMHD1, SAP18, SAP25, SAPCD1, SAPCD2, SARM1, SCN3B, SCN5A, SCN8A, SCUBE1, SDC3, SDSL, SEC22A, SEC24A, SEC24D, SEC61A2, SELENOW, SEMA3B, SEMA5A, SEMA5B, SEMA6A, SENP6, SEPTIN6, SEPTIN8, SERINC5, SFXN3, SGK1, SGK3, SGMS2, SGO1, SGO2, SGPL1, SGPP2, SH2B3, SH2D3C, SH3BGR, SH3BGRL, SH3BP1, SH3BP2, SH3GL3, SH3RF1, SH3TC1, SH3YL1, SHB, SHC1, SHC3, SHCBP1, SHD, SHISA3, SHLD1, SHMT1, SHMT2, SHOX2, SIGIRR, SIGLEC16, SIGLEC6, SIPA1, SIRAL2, SIRPA, SIX2, SKA1, SKA2, SKA3, SKIDA1, SKP2, SLBP, SLC16A3, SLC16A5, SLC19A3, SLC1A3, SLC1A5, SLC1A7, SLC22A17, SLC24A1, SLC25A10, SLC25A16, SLC29A4, SLC2A1, SLC2A11, SLC2A14, SLC30A3, SLC31A1, SLC35D2, SLC35F3, SLC36A4, SLC37A1, SLC37A4, SLC38A10, SLC38A2, SLC3A2, SLC40A1, SLC44A2, SLC44A3, SLC45A3, SLC4A11, SLC4A4, SLC4A5, SLC4A8, SLC5A6, SLC6A15, SLC6A2, SLC6A9, SLC7A11, SLC7A2, SLC7A5, SLC8A3, SLC9A1, SLC9B1, SLC9D1, SLCO3A1, SLCO4A1, SLF1, SLF2, SLITRK6, SLX1A, SMAD9, SMC2, SMC4, SMIM11, SMIM45, SMPD3, SMTNL2, SNAP91, SNRNP48, SNX25, SOAT1, SOCS2, SOCS3, SOX2, SOX4, SOX9, SP100, SPA17, SPAG4, SPAG5, SPARC, SPATA13, SPATA2L, SPATA6, SPATA6L, SPC24, SPC25, SPDEF, SPDL1, SPEF1, SPEG, SPIN3, SPINK2, SPINK4, SPINK5, SPIRE2, SPOCK1, SPRED1, SPRED2, SPRY1, SPRY2, SPRY3, SPRYD4, SRD5A3, SREBF1, SRGAP1, SRGAP2, SRGAP2B, SRGAP2C, SRPK3, SRRM2, SRRM3, SRSF8, SSBP4, SSH1, SSH2, SSPN, SSTR2, SSUH2, ST6GAL2, ST6GALNAC5, ST8SIA2, STAC2, STARD10, STARD4, STARD5, STAT1, STAT2, STAU2, STBD1, STEAP1, STEAP1B, STEAP3, STIL, STIM2, STK17B, STK32C, STMN1, STOX1, STRA6, STRIP2, STS, STX12, STX19, STXBP5, SUGCT, SUN2, SUSD5, SUV39H1, SUV39H2, SV2A, SVIL, SYN2, SYNE2, SYNPO2, SYT1, SYT9, SYTL2, TAB3, TACC1, TACC2, TACC3, TAF1A, TAF5, TAFA3, TAGLN2, TAGLN3, TAS2R19, TAS2R30, TBC1D1, TBC1D31, TBCD, TBX1, TBX20, TBXA2R, TCEAL1, TCF15, TCF19, TCF7, TCOF1, TEAD1, TEAD4, TEDC1, TEDC2, TEKT2, TEKT5, TEN1, TENT5C, TERT, TEX15, TEX19, TFEB, TFF2, TGFB1, THADA, THOC3, THRA, THSD7A, TICRR, TIMELESS, TIPIN, TJP2, TK1, TLE4, TLNRD1, TLR3, TM6SF2, TMBIM4, TMC6, TMCC1, TMCC2, TMCC3, TMCO4, TMEM100, TMEM106B, TMEM107, TMEM108, TMEM117, TMEM121, TMEM127, TMEM130, TMEM134, TMEM151B, TMEM158, TMEM164, TMEM187, TMEM198, TMEM237, TMEM245, TMEM255A, TMEM35A, TMEM42, TMEM52, TMEM53, TMEM54, TMEM63C, TMEM67, TMEM86A, TMEM8B, TMLHE, TMPO, TMSB15A, TMT1B, TMTC1, TMUB1, TNFAIP2, TNFRSF12A, TNFRSF1A, TNFRSF25, TNFSF4, TNFSF9, TNIK, TNS3, TOM1L2, TONSL, TOP2A, TOPBP1, TOX, TOX2, TOX3, TP53I11, TP53I3, TP53INP2, TP73, TPCN1, TPD52, TPD52L1, TPK1, TPP1, TPPP3, TPST1, TPX2, TRAF2, TRAF3IP2, TRAIP, TRAPPC6A, TRDMT1, TREX1, TRIB1, TRIB2, TRIB3, TRIM3, TRIM36, TRIM46, TRIM47, TRIM63, TRIM66, TRIM7, TRIP10, TRIP13, TRMT10A, TRNP1, TROAP, TRPM4, TRPV2, TSGA10, TSHZ2, TSKS, TSPAN31, TSPAN4, TSPOAP1, TST, TTC14, TTC39A, TTC7A, TTK, TTLL7, TUBA1A, TUBA1B, TUBA1C, TUBA3C, TUBA4A, TUBB, TUBB2A, TUBB2B, TUBB3, TUBB4B, TUBB6, TUBB8, TUBE1, TUBG1, TUBG2, TUG1, TWF2, TXLNB, TXNDC15, TXNRD1, TYMS, TYRO3, UBA7, UBALD2, UBE2C, UBE2D4, UBE2S, UBE2T, UBE3A, UBE3B, UBL4A, UFSP1, UHRF1, ULBP1, UNC5B, UNC5C, UPP1, UQCRB, USE1, USH1C, USP1, USP31, USP36, USP37, USP9X, UTRN, VAMP1, VAMP8, VAPB, VASH2, VAT1, VAT1L, VCY, VEGFD, VIPR2, VLDLR, VMAC, VRK1, VSIG10, VWA1, VWA5B2, WARS1, WBP1, WDFY3, WDHD1, WDR26, WDR44, WDR54, WDR62, WDR76, WDR86, WEE1, WLS, WNT6, WRAP53, WT1, WWOX, XKR6, XRRA1, YARS1, YBEY, YBX2, YPEL1, YPEL2, ZAR1, ZBED11, ZBED3, ZBED6, ZBTB1, ZBTB47, ZC2HC1C, ZCCHC8, ZCWPW1, ZDHHC21, ZFP36, ZFYVE28, ZG16B, ZGRF1, ZMAT1, ZMAT3, ZMAT4, ZMYND12, ZNF157, ZNF235, ZNF264, ZNF33A, ZNF33B, ZNF367, ZNF428, ZNF491, ZNF493, ZNF501, ZNF532, ZNF541, ZNF558, ZNF561, ZNF577, ZNF578, ZNF587, ZNF608, ZNF658, ZNF695, ZNF70, ZNF700, ZNF703, ZNF706, ZNF730, ZNF778, ZNF780A, ZNF780B, ZNF785, ZNF81, ZNF879, ZNFX1, ZSWIM5, ZSWIM7, ZWILCH, ZWINT
Column: 41420_2018_59_MOESM2_ESM.xls-alectinib_RAW-Unnamed_1
Caption: and subjected to a gene ontology analysis using Metascape (Fig. 2a, b; Supplementary Table **1**)  Supplementary Table 1

Genes (7): BAX, BBC3, E2F1, GAPDH, HPRT1, PMAIP1, SOX4
Column: 41420_2018_59_MOESM3_ESM.xlsx-qRT-PCR_primer-Supplementary_Table_2
Caption: The sequences of all primers used in this study are shown in Supplementary Table **2**  Supplementary Table 2

Paper: PMC5945735 (part 3 of 3)
